Paper: PMC10643363 (part 10 of 13)
Source: Rummagene, which extracts columns of genes from supplementary tables. Genes are given as human symbols even where the study used another organism, and not in the table's order.

Column: 41467_2023_43123_MOESM4_ESM.xlsx-Supplementary_Data_25-Supplementary_Data_25_Full_list_of_disease_cell_type-specific_un-imageable_markers_in_3_human_heart_failure_HF_diseases
Caption: abstracts, as well as the NIH Molecular Imaging and Contrast Agent Database (MICAD) comprising 453**1**  Supplementary Data 1-37
Genes (932): AADAT, ABCA13, ABCA3, ABCA9, ABTB3, ACAN, ACE2, ACOX2, ACOXL, ACSM1, ACSM3, ADAM18, ADAM33, ADAMTS12, ADAMTS14, ADAMTS16, ADAMTS17, ADAMTS18, ADAMTS19, ADAMTS8, ADAMTSL1, ADCY10, ADGRA2, ADGRA3, ADGRB1, ADGRB2, ADGRG5, ADGRL3, ADTRP, AEBP1, AFAP1L2, AFF3, AGPS, AGRN, AK5, ALDH5A1, ALKAL2, AMH, AMOTL2, AMPH, AMT, ANKDD1B, ANKRD29, ANKRD30BL, ANKRD31, ANKRD33B, ANKRD34C, ANKRD7, ANKS1B, ANO1, ANXA1, APBA1, APBA2, AQP10, ARHGAP11A, ARHGAP6, ARHGEF26, ARHGEF28, ARHGEF4, ARSJ, ARVCF, ASIC2, ASPG, ASPM, ASTN1, ATF3, ATP10A, ATP13A4, ATP1B4, ATP2B2, ATP2B3, ATP6V0D2, ATP8A2, ATRNL1, AVIL, AZIN2, B3GALT5, B4GALNT2, B4GALNT3, BACH2, BAMBI, BCL11B, BCO2, BEGAIN, BEND6, BGN, BICC1, BIRC3, BLCAP, BMAL2, BMP2, BMP2K, BMP4, BMP6, BMP8A, BMP8B, BNIP3L, BNIPL, BOK, BRCA2, BRINP1, BRIP1, BRSK1, BTBD2, BTLA, C13orf42, C16orf89, C17orf67, C1QTNF7, C1orf141, C1orf198, C1orf226, C5, C5AR1, CA10, CA8, CABCOCO1, CABLES1, CACHD1, CACNA1I, CADM1, CALHM4, CALN1, CAP2, CAPN12, CAPN3, CAPN9, CARD11, CASR, CASS4, CATSPERE, CATSPERT, CCDC102B, CCDC148, CCDC175, CCDC60, CCDC88C, CCL16, CCL3, CCL8, CCM2L, CCN1, CCN2, CCNJL, CCR6, CD1C, CD247, CD6, CD83, CD96, CDH18, CDH23, CDH24, CDH4, CDH7, CDH8, CDH9, CDK6, CDKL1, CDKL4, CELF4, CENPA, CFAP210, CFAP221, CFAP251, CFAP299, CFAP47, CFAP54, CFH, CH25H, CHD5, CHODL, CHRDL1, CHST15, CHST6, CHST8, CHSY3, CIT, CLEC18B, CLEC4F, CLNK, CLSTN2, CMKLR2, CNBD1, CNIH2, CNKSR2, CNKSR3, CNN2, CNNM2, CNTN4, CNTN5, CNTN6, CNTNAP2, CNTNAP3B, COL12A1, COL14A1, COL21A1, COL22A1, COL24A1, COL25A1, COL26A1, COL4A1, COL4A2, COL4A3, COL9A1, COL9A2, COLEC12, COLQ, CP, CPA6, CPED1, CPNE5, CPPED1, CPXM2, CRACD, CRB1, CRHBP, CRIM1, CRISPLD1, CROCC2, CSMD1, CSMD2, CSMD3, CTDSPL, CTLA4, CTNNA2, CUX2, CYB561, CYP2D6, CYP7B1, CYRIA, CYS1, DACH2, DACT1, DAPL1, DAW1, DAZL, DCC, DCDC2, DCDC2C, DCHS2, DCLK2, DCT, DDAH1, DEF6, DENND2B, DHRS3, DHRS9, DIAPH3, DISP3, DLGAP1, DLGAP2, DMC1, DMRT1, DNAAF11, DNAH12, DNAH17, DNAH5, DNAH8, DOK5, DPEP2, DPP10, DPP6, DPYS, DSCAM, DSE, DTL, DUSP1, DUSP2, DUSP6, DZIP1, E2F1, EDIL3, EDN1, EEIG2, EFCAB13, EFEMP1, EGR1, EGR2, EGR3, ELAVL4, ELN, ENOX1, ENTREP1, ENTREP2, EPB41L3, EPHB1, EPSTI1, ERC2, ERCC6, ERG, ERICH3, ERP27, ETV4, EVC, EXT1, EYS, FADS3, FAM135B, FAM194C, FAM43A, FARP1, FAT3, FBLIM1, FBLN7, FCER2, FCMR, FGF14, FGF18, FGFRL1, FHAD1, FHDC1, FLRT2, FMN2, FMO1, FMO2, FNBP1, FNDC1, FNDC5, FOS, FOSB, FOXC2, FRAS1, FREM1, FREM2, FRMPD4, FRZB, FSTL4, FSTL5, FYN, FZD8, GAL3ST1, GALNT14, GALNT3, GDF6, GDF7, GDPD3, GFRA1, GJA1, GLDC, GLI2, GLIS1, GLRA2, GLT8D2, GNA14, GNB3, GNLY, GPC4, GPC5, GPC6, GPLD1, GPM6A, GPR135, GPR137C, GPR162, GPR173, GPR176, GPR35, GPR39, GPT2, GRB7, GREB1, GRHL1, GRID1, GRIK3, GRIK4, GRIP1, GSDMB, GSDME, GSG1L, GUCY1A2, GXYLT2, HAAO, HAPLN1, HBA1, HBA2, HBB, HBG2, HDAC10, HELLS, HESX1, HFM1, HHIP, HLA-DMB, HLA-DQB2, HMCN1, HMCN2, HMGA2, HNF1B, HNMT, HORMAD2, HPX, HS3ST4, HS3ST5, HSH2D, HTRA1, HTRA4, HUNK, HYAL4, HYDIN, ID4, IFITM10, IGF2, IGSF21, IKZF3, IL11, IL17D, IL1RAPL2, IL27RA, IL7, IL7R, IQSEC3, IRF6, ISL2, IVNS1ABP, JAKMIP1, JUND, KALRN, KAT2A, KCNAB1, KCNB2, KCNC4, KCND2, KCNE3, KCNE4, KCNH5, KCNH7, KCNH8, KCNIP1, KCNJ14, KCNJ4, KCNMA1, KCNMB4, KCNQ5, KCNS3, KCNT2, KHDRBS2, KIAA0319, KIAA1549L, KIAA1755, KIF13A, KIF21B, KIF23, KIF25, KIF7, KIRREL3, KLF15, KLHDC8A, KLHL13, KLHL23, KLRD1, KSR2, LAMB1, LAMB4, LAMP5, LEF1, LEPR, LFNG, LGALS4, LGI1, LHFPL3, LINGO1, LMCD1, LNP1, LOXL1, LPAR2, LRAT, LRFN2, LRP1B, LRRC17, LRRC3B, LRRC4C, LRRC63, LRRC7, LRRC75B, LRRN2, LTBP1, LTBP2, LTBP4, LUZP2, LYLDT1, LYPD1, LYPD6, MAB21L3, MAFK, MAJIN, MALRD1, MAML2, MAMLD1, MAN1C1, MAP2, MAP7D2, MAPK15, MCF2L2, MDGA2, MED12L, MEDAG, MEGF10, MEGF11, MEGF6, MEOX1, MEOX2, MEST, METTL24, MFSD2B, MGAM, MGAT3, MGAT4C, MICAL2, MID1, MOBP, MOV10L1, MPP3, MRAP2, MROH2B, MSH4, MTFR2, MTMR11, MTUS2, MXRA5, MYEF2, MYOF, MYRF, MYT1L, NAB1, NALF1, NANOS3, NAV2, NAV3, NBPF10, NCAM2, NCKAP5, NDST4, NEB, NECTIN3, NEGR1, NELL2, NETO2, NEURL1, NFATC2, NGEF, NHS, NHSL1, NKAIN3, NLGN4Y, NLRP7, NMNAT2, NMT2, NOL4, NOS1AP, NOX4, NPAS1, NPAS3, NPPA, NPSR1, NREP, NRG1, NRG3, NRK, NRXN2, NRXN3, NSUN7, NTM, NTNG2, NUP210L, NXPH2, NYAP2, OAS2, OCA2, ODAD2, OGDHL, OLFML2A, OLFML2B, ONECUT2, OPALIN, OPCML, OPN5, OR1N2, OR8S1, OSBPL10, OXER1, P3H2, P3H3, PACS1, PAFAH2, PAH, PAK5, PALM2AKAP2, PANX2, PAPPA, PAPPA2, PAQR6, PAQR7, PARD6G, PAX2, PAX5, PCDH19, PCED1B, PCSK5, PDE6A, PDE8B, PDGFB, PDIA2, PDLIM2, PDZD4, PDZRN4, PEAK1, PENK, PER2, PER3, PFKFB1, PFKP, PGBD5, PHF21B, PHLDA1, PIEZO2, PIK3R6, PITPNM2, PIWIL4, PKD2, PKNOX2, PKP4, PLA2G7, PLAC1, PLB1, PLCB4, PLCD4, PLCE1, PLD5, PLEKHG1, PLEKHG5, PLEKHH2, PLK2, PLPP4, PLPPR5, PLXDC1, PLXDC2, PLXNA4, PLXNB2, PLXNC1, PMAIP1, PODN, PODNL1, PODXL, POFUT3, PON3, POU6F2, PPEF1, PPP1CB, PPP1R16B, PPP1R9A, PPP2R2B, PRAF2, PRAG1, PRAMEF26, PRDM9, PRELID2, PREX2, PRKG2, PRMT8, PRRX2, PRSS38, PSD2, PTCH2, PTCHD4, PTPRF, PTPRJ, PTPRN2, PTPRO, PTPRU, PURG, PXDC1, RAB11FIP1, RAB24, RAB38, RAB3C, RAB7B, RAD51AP2, RAPGEF5, RASEF, RASGEF1A, RASSF2, RBFOX3, RBP1, RDH16, RECQL4, RELN, REP15, RERGL, RFLNA, RFX2, RFX4, RGS1, RGS10, RGS17, RGS20, RGS22, RGS3, RGS4, RGS7, RGS7BP, RHEX, RHOBTB1, RHOH, RIMBP2, RIMS1, RIMS4, RIPOR2, RIT2, RND3, RNF212, ROBO2, RORA, RPH3A, RPS6KA5, RSPO2, RTKN2, RTN4R, SALL3, SAMD11, SAMD12, SAMD3, SAMD5, SBK1, SCARA3, SCARF2, SCG5, SCGB3A2, SCN8A, SCN9A, SCNN1D, SCUBE2, SDK1, SDK2, SEL1L3, SELPLG, SEMA4A, SEMA5A, SERPINE1, SERPINE2, SESN3, SETBP1, SEZ6L, SFRP4, SGCZ, SGK1, SH2B2, SH3GL3, SH3PXD2B, SHANK1, SHANK2, SHROOM3, SIK1, SKAP1, SLAMF7, SLC10A6, SLC14A2, SLC1A6, SLC1A7, SLC24A4, SLC25A30, SLC26A7, SLC30A8, SLC35F2, SLC39A12, SLC43A2, SLC45A2, SLC4A8, SLC52A1, SLC6A16, SLC6A17, SLC7A13, SLC7A2, SLC8A3, SLC9A7, SLC9C2, SLFN12L, SLIT1, SLIT3, SMAD6, SMAD9, SMAP2, SMARCD3, SMIM35, SMO, SMOC2, SMPD3, SNAP47, SNCAIP, SNED1, SNTB1, SNX30, SNX31, SORL1, SOX12, SOX8, SPAM1, SPATA16, SPATA6L, SPDYA, SPNS3, SPOCK1, SPOCK3, SPSB1, SPSB4, SPTBN4, SRCIN1, SRPX2, SRRM3, SSX2IP, ST18, ST6GAL2, STAB2, STAC3, STAT4, STC2, STK31, STRADA, STRC, SULT1A2, SULT1A3, SVEP1, SYNJ2, SYT12, SYT14, SYT15, SYT16, SYT17, SYT6, SYTL1, SYTL2, TAFA4, TAFA5, TBC1D10C, TCERG1L, TCF7L2, TDRD12, TEF, TENM1, TENM3, TESK1, TFPI2, TG, THSD1, THSD7A, THSD7B, THY1, TIAM1, TIMD4, TLL2, TMCC3, TMEM131L, TMEM132B, TMEM132D, TMEM132E, TMEM233, TMEM236, TMEM244, TMEM268, TMEM72, TMEM98, TNFSF15, TNNT1, TNRC6A, TNS3, TOP6BL, TP63, TPPP3, TPST1, TRAF1, TRAF3, TRANK1, TRIM59, TRO, TRPC3, TRPC6, TRPM8, TSC22D2, TSHZ2, TSPAN5, TTC29, TTC4, TTLL8, TTPA, TUBA8, TVP23A, TWIST1, TXK, TXNDC5, UMODL1, UNC13A, UNC13C, UNC13D, UNC80, UPP2, USP6, VASH1, VAT1L, VCAN, VWA3B, VWA5B1, WASF1, WFIKKN1, WHRN, WIPF3, WNK2, WNT9A, WSCD2, WTIP, XAF1, YJEFN3, ZAR1L, ZBBX, ZBP1, ZC3H7B, ZDHHC19, ZFP69B, ZFR2, ZMAT4, ZNF365, ZNF385D, ZNF423, ZNF536, ZNF541, ZNF710, ZNF730, ZNF763, ZNF804B, ZNF827, ZNF831, ZPLD1, ZSCAN31

Column: 41467_2023_43123_MOESM4_ESM.xlsx-Supplementary_Data_25-Unnamed_7
Caption: abstracts, as well as the NIH Molecular Imaging and Contrast Agent Database (MICAD) comprising 453**1**  Supplementary Data 1-37
Genes (123): ACTA1, ACTA2, ADH1B, AKAP3, ALOX15, ANXA8, AREG, ARHGEF7, ARID5B, ASPN, ATF3, BGN, BIRC3, BRD9, C1R, C1orf54, C7, CCDC80, CCL2, CCN2, CFH, CLIC3, COBLL1, COX6A1, COX6A2, CSRP3, CXCL1, CXCL2, CYSTM1, DES, DKK3, DNAJA1, EEF1A1, EFEMP1, EGR1, EIF5, EZR, FABP3, FLNC, FOS, FOSB, GPX3, HAS1, HBA1, HBA2, HES1, HPR, HSPB7, HSPH1, ID2, ID3, ID4, IER2, IFI27, ITLN1, JUNB, KLF4, LDB3, LMOD2, LOXL1, LTBP2, MAFF, MCL1, MSRB3, MT1E, MT2A, MYL12A, MYL2, MYL3, MYL4, MYOZ2, NBL1, NES, NFKBIA, NFKBIZ, NID1, NOTCH3, NPPA, NPPB, NRAP, PDK4, PHLDA2, PLA2G2A, PMAIP1, POSTN, PRG4, PRRT1, PTGIS, PTMA, RARRES2, RBP4, RERGL, RGS5, RSRC2, RSRP1, S100A6, SDF2L1, SELENBP1, SELENOK, SERPINB2, SERPING1, SGK1, SLC25A4, SLN, SLPI, SMARCA4, SOX4, SPRY1, SULF1, SYNPO2L, SYT4, TCAP, TIMP1, TM4SF1, TMSB10, TMSB4X, TNNC1, TNNT1, TRDN, UPK1B, UQCRH, XIRP2, ZFAND2A

Column: 41467_2023_43123_MOESM4_ESM.xlsx-Supplementary_Data_25-Unnamed_18; 41467_2023_43123_MOESM4_ESM.xlsx-Supplementary_Data_25-Unnamed_19
Caption: abstracts, as well as the NIH Molecular Imaging and Contrast Agent Database (MICAD) comprising 453**1**  Supplementary Data 1-37
Genes (49): ABHD10, ACTR2, ARHGAP5, ATP6V1E1, BCAP29, CALU, CAV1, CBLL1, CDC27, CDK2AP1, CHMP3, CMTM5, DAPK2, DEK, DHX38, DLD, EFNA1, EIF4A1, ELK4, EXOG, FBXW4, FKBP7, FMOD, KIFAP3, LDB1, MICAL3, MRPL35, MYOT, NACA, NKX2-5, NUCKS1, PABPN1, PITX2, PLN, PTP4A3, RAB10, RMND5A, RNF11, RPL15, RPL3L, SEC24C, SLK, STAT2, TAB2, TMED2, TTN, UBE2D3, ZNF518B, ZNF639

Column: 41467_2023_43123_MOESM4_ESM.xlsx-Supplementary_Data_26-Supplementary_Data_26_Ovarian_cancer_imageable_stage_markers
Caption: abstracts, as well as the NIH Molecular Imaging and Contrast Agent Database (MICAD) comprising 453**1**  Supplementary Data 1-37
Genes (62): AHR, ALCAM, APP, BAX, BRD2, BSG, C3, CD74, CEACAM6, CTSL, EPCAM, FN1, FOLR1, FTH1, FTL, FUT3, GLUL, HLA-DRA, HLA-DRB1, HLA-DRB5, HSP90AA1, HSP90B1, HSPA5, ICAM1, ITGB6, KRT10, KRT13, KRT15, KRT16, KRT17, KRT18, KRT4, LGALS1, LMNA, MET, MMP23B, MMP7, MSLN, MT-ND2, MT-ND5, MUC1, MUC4, MYH14, NDUFA11, NDUFA13, NDUFA5, NDUFB7, NDUFC2, NDUFV2, P2RY6, PARP14, PKM, PRDX1, PRKD2, PTDSS2, RAMP1, RPSA, SLC16A3, SLC34A2, SLC44A2, XDH, YBX1

Column: 41467_2023_43123_MOESM4_ESM.xlsx-Supplementary_Data_26-Unnamed_1
Caption: abstracts, as well as the NIH Molecular Imaging and Contrast Agent Database (MICAD) comprising 453**1**  Supplementary Data 1-37
Genes (60): AHR, ALCAM, APP, BAX, BRD2, BSG, C3, CD74, CEACAM6, CTSL, EPCAM, FN1, FOLR1, FTH1, FTL, FUT3, GLUL, HLA-DRA, HLA-DRB1, HLA-DRB5, HSP90AA1, HSP90B1, HSPA5, ICAM1, ITGB6, KRT10, KRT13, KRT15, KRT16, KRT17, KRT18, KRT4, LGALS1, LMNA, MET, MMP23B, MMP7, MSLN, MUC1, MUC4, MYH14, NDUFA11, NDUFA13, NDUFA5, NDUFB7, NDUFC2, NDUFV2, P2RY6, PARP14, PKM, PRDX1, PRKD2, PTDSS2, RAMP1, RPSA, SLC16A3, SLC34A2, SLC44A2, XDH, YBX1

Column: 41467_2023_43123_MOESM4_ESM.xlsx-Supplementary_Data_27-Supplementary_Data_27_Full_list_of_Imageable_markers_of_lung_cancer_metastasis
Caption: abstracts, as well as the NIH Molecular Imaging and Contrast Agent Database (MICAD) comprising 453**1**  Supplementary Data 1-37
Genes (79): ABCC3, AHR, ATP1A1, ATP1B1, BIRC5, C1QBP, C3, CD44, CD74, CEACAM5, CLDN4, CTSC, CXCL8, EPHX1, FGB, FOLR1, GSTM3, GSTO1, GSTP1, HLA-DRA, HLA-DRB1, HLA-DRB5, HP, HSP90AA1, HSP90AB1, HSP90B1, HSPA1A, HSPA1B, HSPA8, ICAM1, ITGA3, ITGB1, ITGB6, KRT18, KRT19, KRT7, KRT8, LGALS1, LGALS3, LRRK2, MDM2, MET, MGLL, MGST1, MGST3, MMP7, MT-ND1, MT-ND2, MT-ND3, MT-ND4, MUC1, MUC5B, NDUFA1, NDUFB1, NDUFB10, NDUFB9, NDUFS5, NDUFS6, NUCLEOLIN, PDE4C, PIM1, PKM, PLAT, PRDX1, PTGS2, RAMP1, RPSA, SDC1, SFTPA1, SFTPD, SLC16A1, SLC2A3, SLC34A2, TAX1BP3, TIPARP, TNC, TNFRSF12A, TSPAN8, YBX1

Column: 41467_2023_43123_MOESM4_ESM.xlsx-Supplementary_Data_27-Unnamed_1
Caption: abstracts, as well as the NIH Molecular Imaging and Contrast Agent Database (MICAD) comprising 453**1**  Supplementary Data 1-37
Genes (75): ABCC3, AHR, ATP1A1, ATP1B1, BIRC5, C1QBP, C3, CD44, CD74, CEACAM5, CLDN4, CTSC, CXCL8, EPHX1, FGB, FOLR1, GSTM3, GSTO1, GSTP1, HLA-DRA, HLA-DRB1, HLA-DRB5, HP, HSP90AA1, HSP90AB1, HSP90B1, HSPA1A, HSPA1B, HSPA8, ICAM1, ITGA3, ITGB1, ITGB6, KRT18, KRT19, KRT7, KRT8, LGALS1, LGALS3, LRRK2, MDM2, MET, MGLL, MGST1, MGST3, MMP7, MUC1, MUC5B, NDUFA1, NDUFB1, NDUFB10, NDUFB9, NDUFS5, NDUFS6, NUCLEOLIN, PDE4C, PIM1, PKM, PLAT, PRDX1, PTGS2, RAMP1, RPSA, SDC1, SFTPA1, SFTPD, SLC16A1, SLC2A3, SLC34A2, TAX1BP3, TIPARP, TNC, TNFRSF12A, TSPAN8, YBX1

Column: 41467_2023_43123_MOESM4_ESM.xlsx-Supplementary_Data_28-Supplementary_Data_28_Full_list_of_diagnostic_imageable_markers_for_20_TCGA_cancer_types
Caption: abstracts, as well as the NIH Molecular Imaging and Contrast Agent Database (MICAD) comprising 453**1**  Supplementary Data 1-37
Genes (950): AAK1, AARS1, AARS2, ABCB4, ABCB5, ABCC1, ABCC10, ABCC11, ABCC12, ABCC2, ABCC3, ABCC4, ABCC5, ABCC6, ABCG2, ABL1, ACAT1, ACAT2, ACBD3, ACE, ACHE, ACP3, ADAM17, ADCYAP1R1, ADORA1, ADORA2A, ADORA2B, ADRA1B, ADRA2A, ADRA2B, ADRA2C, ADRB1, ADRB2, ADRB3, AFP, AGER, AGT, AHR, AKT1S1, ALB, ALCAM, ALDH1A1, ALK, ALOX12, ALPP, AMBP, AMHR2, ANPEP, ANTXR1, APLNR, APP, AR, ASGR1, ATP1A1, ATP1A3, ATP1A4, ATP1B1, ATP5F1A, ATP5F1B, ATP5F1C, ATP5F1D, ATP6AP2, ATP7B, ATR, AVPR1A, AVPR1B, AVPR2, B3GAT1, BAX, BCHE, BCL2, BDKRB1, BDKRB2, BIRC5, BRD4, BRDT, BSG, C1QBP, C3, CA1, CA2, CA9, CACNA1A, CACNA1B, CACNA1C, CACNA1D, CACNA1F, CACNA1S, CACNA2D1, CACNA2D2, CACNB1, CACNB2, CACNB3, CACNB4, CACNG8, CALCRL, CAMLG, CASK, CASP1, CASP10, CASP12, CASP14, CASP2, CASP3, CASP4, CASP5, CASP6, CASP7, CASP8, CCKAR, CCKBR, CCR1, CCR5, CCR8, CD14, CD163, CD163L1, CD177, CD200R1, CD22, CD27, CD274, CD33, CD36, CD37, CD38, CD4, CD40, CD44, CD5, CD52, CD68, CD74, CD8A, CD8B, CDH1, CEACAM1, CEACAM18, CEACAM19, CEACAM20, CEACAM21, CEACAM3, CEACAM4, CEACAM5, CEACAM6, CEACAM7, CEACAM8, CEP290, CGA, CGB2, CGB3, CGB5, CGB7, CGB8, CHKA, CHKB, CHRM1, CHRM3, CHRM4, CHRM5, CHRNA1, CHRNA10, CHRNA2, CHRNA3, CHRNA5, CHRNA6, CHRNA7, CHRNA9, CHRNB1, CHRNB2, CHRNB4, CHRND, CHRNE, CHRNG, CIP2A, CKM, CLDN4, CLEC14A, CLN6, CNIH4, CNR1, CNR2, COMT, CPNE4, CPT1A, CPT1B, CPT1C, CPT2, CR2, CRCP, CRHR1, CRHR2, CSF1R, CSPG4, CTSB, CTSC, CTSK, CTSL, CTSS, CUBN, CX3CR1, CXCL8, CXCR1, CXCR3, CXCR4, CYP19A1, CYP1B1, CYP24A1, CYP4F2, CYP4F3, CYSLTR1, CYSLTR2, DARS1, DARS2, DCAF6, DCK, DDC, DEPTOR, DHDH, DLL4, DPP4, DRD2, DRD4, DRD5, EDA2R, EDNRA, EDNRB, EGFR, ENG, ENPP2, EPCAM, EPHB4, EPHX3, EPHX4, EPOR, EPRS1, ERBB2, ERBB3, EZH2, F2R, F7, FA2H, FAAH, FAP, FARSA, FARSB, FAS, FASN, FFAR1, FGA, FGB, FGF1, FGF2, FGFBP3, FGFR1, FGFR3, FGG, FIBCD1, FLRT1, FLT1, FLT4, FN1, FOLH1, FOLR1, FOLR2, FOLR3, FPR1, FPR2, FPR3, FTH1, FTL, FUT3, FUT4, GABBR1, GABBR2, GABRA1, GABRA3, GABRA5, GABRA6, GABRB1, GABRB2, GABRB3, GABRD, GABRE, GABRG2, GABRG3, GABRP, GABRQ, GABRR1, GABRR2, GABRR3, GALR3, GARS1, GCK, GFAP, GGT1, GGT5, GGT6, GGT7, GGTLC2, GGTLC3, GLB1, GLP1R, GNRH1, GNRHR, GPA33, GPC3, GPER1, GPR139, GRIA2, GRIA3, GRIA4, GRIK1, GRIK2, GRIN1, GRIN2A, GRIN2B, GRIN2C, GRIN2D, GRIN3A, GRIN3B, GRK3, GRM1, GRM2, GRM4, GRM5, GRM6, GRM8, GRPR, GSAP, GSK3A, GSK3B, GSTA1, GSTA3, GSTA4, GSTK1, GSTM4, GSTO1, GSTO2, GSTP1, GSTZ1, GUCY2C, GUCY2D, GUSB, GYS1, GZMB, H2AX, HARS2, HCAR2, HCAR3, HDAC1, HDAC2, HDAC3, HDAC8, HIF1A, HK1, HK2, HLA-DRA, HLA-DRB1, HLA-DRB5, HMGCR, HNRNPA2B1, HP, HPGDS, HRH1, HRH2, HRH3, HRH4, HSP90AA1, HSP90AB1, HSP90B1, HSPA12A, HSPA12B, HSPA13, HSPA14, HSPA1A, HSPA1B, HSPA4, HSPA4L, HSPA5, HSPA6, HSPA8, HSPA9, HTR1B, HTR1D, HTR1E, HTR1F, HTR2C, HTR3A, HTR3B, HTR3E, HTR4, HTR6, HTR7, ICAM1, IDH1, IDO1, IFNAR2, IFNGR1, IFNGR2, IGF1R, IGF2R, IL13RA2, IL1R2, IL2RA, IL2RB, IL2RG, IL6R, ILF3, INSR, IRAK4, ITGA1, ITGA10, ITGA11, ITGA2, ITGA2B, ITGA3, ITGA4, ITGA5, ITGA6, ITGA7, ITGAD, ITGAE, ITGAL, ITGAM, ITGAV, ITGAX, ITGB1, ITGB2, ITGB3, ITGB4, ITGB5, ITGB6, ITGB7, ITGB8, ITGBL1, ITPR1, ITPR2, ITPR3, KARS1, KCNA3, KDR, KISS1R, KIT, KL, KLK2, KLK3, KRT1, KRT10, KRT12, KRT13, KRT14, KRT15, KRT16, KRT17, KRT18, KRT19, KRT2, KRT20, KRT23, KRT25, KRT27, KRT28, KRT3, KRT31, KRT32, KRT33A, KRT33B, KRT34, KRT35, KRT36, KRT37, KRT38, KRT39, KRT4, KRT40, KRT5, KRT6A, KRT6B, KRT6C, KRT7, KRT71, KRT72, KRT74, KRT75, KRT76, KRT77, KRT78, KRT79, KRT8, KRT80, KRT81, KRT82, KRT83, KRT84, KRT86, KRT9, L1CAM, LAT, LDLR, LGALS1, LGALS3, LMNA, LOC102724197, LPL, LPO, LRP1, LRP2, LRRK2, LTB4R, LTB4R2, LTBR, MAP2K1, MAP2K2, MAP3K5, MAPKAP1, MAPT, MBP, MC1R, MC2R, MC4R, MC5R, MCAM, MCHR1, MCHR2, MDM2, MET, MGST1, MGST2, MLST8, MME, MMP1, MMP10, MMP11, MMP12, MMP13, MMP14, MMP15, MMP16, MMP17, MMP19, MMP2, MMP20, MMP23B, MMP24, MMP25, MMP26, MMP27, MMP28, MMP3, MMP7, MMP8, MMP9, MRC2, MS4A1, MSLN, MTNR1A, MTOR, MUC1, MUC12, MUC13, MUC15, MUC16, MUC17, MUC19, MUC2, MUC20, MUC21, MUC22, MUC3A, MUC4, MUC5AC, MUC5B, MUC6, MYH10, MYH13, MYH14, MYH15, MYH3, MYH4, MYH6, MYH7, MYH7B, MYH9, MYO10, MYO15A, MYO15B, MYO16, MYO18B, MYO19, MYO1A, MYO1B, MYO1C, MYO1D, MYO1E, MYO1F, MYO1G, MYO1H, MYO3A, MYO3B, MYO5A, MYO5B, MYO5C, MYO6, MYO7A, MYO7B, MYO9A, MYO9B, NARS1, NARS2, NDUFA1, NDUFA11, NDUFA12, NDUFA13, NDUFA2, NDUFA3, NDUFA5, NDUFA6, NDUFA7, NDUFA8, NDUFA9, NDUFAB1, NDUFB1, NDUFB10, NDUFB11, NDUFB2, NDUFB3, NDUFB4, NDUFB5, NDUFB6, NDUFB7, NDUFB9, NDUFC1, NDUFC2, NDUFS2, NDUFS3, NDUFS5, NDUFS6, NDUFS7, NDUFS8, NDUFV1, NDUFV2, NECAB2, NELL1, NGFR, NLRP3, NOD2, NOS2, NOS3, NPFFR1, NPFFR2, NPY4R, NR1H2, NR1H3, NR3C1, NR3C2, NRP1, NRP2, NT5E, NTRK1, NTRK2, NTRK3, NTSR1, NTSR2, NUCLEOLIN, OGA, OGFR, OGFRL1, OLR1, OPRD1, OPRK1, OPRL1, ORM1, OVGP1, OXT, OXTR, P2RX1, P2RX3, P2RX4, P2RX5, P2RX6, P2RX7, P2RY1, P2RY11, P2RY12, P2RY13, P2RY14, P2RY2, P2RY4, P2RY6, P2RY8, PARP1, PARP10, PARP12, PARP14, PARP15, PARP16, PARP2, PARP3, PARP4, PARP6, PARP8, PARP9, PARS2, PCNA, PCSK6, PCYT1A, PDCD1, PDE10A, PDE4A, PDE4B, PDE4C, PDE4D, PDE5A, PDE7A, PDGFRB, PECAM1, PGF, PGP, PIK3C2B, PIK3CA, PIK3CB, PIK3CD, PIK3CG, PIM1, PKM, PKN1, PKN2, PKN3, PLA2G4A, PLAT, PLAU, PLAUR, PLK1, PNOC, PPARD, PPARG, PPP2R3B, PRDX1, PRKACA, PRKACB, PRKACG, PRKAR1B, PRKAR2A, PRKCA, PRKCD, PRKCE, PRKCG, PRKCH, PRKCI, PRKCZ, PRKD1, PRKD2, PRKDC, PRLR, PRNP, PROKR1, PROM1, PRR5, PRR5L, PSCA, PSG1, PTAFR, PTDSS1, PTDSS2, PTGDR, PTGDR2, PTGER1, PTGER3, PTGIR, PTK2, PTK7, PTPRC, RAMP1, RARA, REG3A, REN, RICTOR, ROS1, RPSA, RPTOR, RRM2, RXRG, RYR1, S1PR1, S1PR2, SARS2, SCARB1, SCN5A, SDC1, SELE, SELL, SELP, SERPINF2, SFTPA1, SFTPD, SIGMAR1, SLC15A1, SLC15A2, SLC16A1, SLC16A10, SLC16A11, SLC16A13, SLC16A14, SLC16A3, SLC16A4, SLC16A6, SLC16A7, SLC16A8, SLC16A9, SLC18A2, SLC18A3, SLC1A5, SLC22A13, SLC22A2, SLC22A5, SLC22A6, SLC22A8, SLC28A1, SLC28A3, SLC29A1, SLC29A2, SLC29A3, SLC29A4, SLC2A1, SLC2A2, SLC2A3, SLC2A4, SLC2A5, SLC31A1, SLC34A2, SLC36A1, SLC3A2, SLC43A3, SLC44A1, SLC44A2, SLC44A3, SLC44A4, SLC44A5, SLC47A1, SLC5A2, SLC5A3, SLC5A5, SLC6A1, SLC6A11, SLC6A12, SLC6A14, SLC6A2, SLC6A3, SLC6A4, SLC6A9, SLC7A10, SLC7A11, SLC7A5, SLC7A6, SLCO1A2, SLCO1B1, SLCO1B3, SLCO1C1, SLCO2B1, SLCO3A1, SLCO4A1, SLCO4C1, SLCO5A1, SLCO6A1, SPON2, SRD5A1, SRD5A2, SRD5A3, SSTR1, SSTR2, SSTR3, SSTR5, ST3GAL5, STEAP1, SV2A, TACR2, TACR3, TARS1, TARS2, TAX1BP3, TBXA2R, TCN1, TCN2, TDO2, TELO2, TERT, TF, TFRC, TGFA, TGFB1, TGFB2, TGFB3, TIFAB, TIPARP, TK1, TK2, TLR5, TMEM97, TNC, TNF, TNFRSF10A, TNFRSF10B, TNFRSF10C, TNFRSF10D, TNFRSF11A, TNFRSF11B, TNFRSF12A, TNFRSF13B, TNFRSF13C, TNFRSF14, TNFRSF17, TNFRSF18, TNFRSF19, TNFRSF1A, TNFRSF1B, TNFRSF21, TNFRSF25, TNFRSF4, TNFRSF8, TNFSF13B, TNN, TNR, TOP1, TOP2A, TRAP1, TRH, TRPC5, TRPV1, TSHR, TSPAN8, TSPO, TTI1, TTR, TUBB3, TYMP, TYMS, UCK2, UTS2R, VCAM1, VCP, VDR, VEGFA, VEGFB, VEGFC, VIPR1, VLDLR, XDH, YBX1, ZC3HAV1

Column: 41467_2023_43123_MOESM4_ESM.xlsx-Supplementary_Data_28-Unnamed_1
Caption: abstracts, as well as the NIH Molecular Imaging and Contrast Agent Database (MICAD) comprising 453**1**  Supplementary Data 1-37
Genes (948): AAK1, AARS1, AARS2, ABCB4, ABCB5, ABCC1, ABCC10, ABCC11, ABCC12, ABCC2, ABCC3, ABCC4, ABCC5, ABCC6, ABCG2, ABL1, ACAT1, ACAT2, ACBD3, ACE, ACHE, ACP3, ADAM17, ADCYAP1R1, ADORA1, ADORA2A, ADORA2B, ADRA1B, ADRA2A, ADRA2B, ADRA2C, ADRB1, ADRB2, ADRB3, AFP, AGER, AGT, AHR, AKT1S1, ALB, ALCAM, ALDH1A1, ALK, ALOX12, ALPP, AMBP, AMHR2, ANPEP, ANTXR1, APLNR, APP, AR, ASGR1, ATP1A1, ATP1A3, ATP1A4, ATP1B1, ATP5F1A, ATP5F1B, ATP5F1C, ATP5F1D, ATP6AP2, ATP7B, ATR, AVPR1A, AVPR1B, AVPR2, B3GAT1, BAX, BCHE, BCL2, BDKRB1, BDKRB2, BIRC5, BRD4, BRDT, BSG, C1QBP, C3, CA1, CA2, CA9, CACNA1A, CACNA1B, CACNA1C, CACNA1D, CACNA1F, CACNA1S, CACNA2D1, CACNA2D2, CACNB1, CACNB2, CACNB3, CACNB4, CACNG8, CALCRL, CAMLG, CASK, CASP1, CASP10, CASP14, CASP2, CASP3, CASP4, CASP5, CASP6, CASP7, CASP8, CCKAR, CCKBR, CCR1, CCR5, CCR8, CD14, CD163, CD163L1, CD177, CD200R1, CD22, CD27, CD274, CD33, CD36, CD37, CD38, CD4, CD40, CD44, CD5, CD52, CD68, CD74, CD8A, CD8B, CDH1, CEACAM1, CEACAM18, CEACAM19, CEACAM20, CEACAM21, CEACAM3, CEACAM4, CEACAM5, CEACAM6, CEACAM7, CEACAM8, CEP290, CGA, CGB2, CGB3, CGB5, CGB7, CGB8, CHKA, CHKB, CHRM1, CHRM3, CHRM4, CHRM5, CHRNA1, CHRNA10, CHRNA2, CHRNA3, CHRNA5, CHRNA6, CHRNA7, CHRNA9, CHRNB1, CHRNB2, CHRNB4, CHRND, CHRNE, CHRNG, CIP2A, CKM, CLDN4, CLEC14A, CLN6, CNIH4, CNR1, CNR2, COMT, CPNE4, CPT1A, CPT1B, CPT1C, CPT2, CR2, CRCP, CRHR1, CRHR2, CSF1R, CSPG4, CTSB, CTSC, CTSK, CTSL, CTSS, CUBN, CX3CR1, CXCL8, CXCR1, CXCR3, CXCR4, CYP19A1, CYP1B1, CYP24A1, CYP4F2, CYP4F3, CYSLTR1, CYSLTR2, DARS1, DARS2, DCAF6, DCK, DDC, DEPTOR, DHDH, DLL4, DPP4, DRD2, DRD4, DRD5, EDA2R, EDNRA, EDNRB, EGFR, ENG, ENPP2, EPCAM, EPHB4, EPHX3, EPHX4, EPOR, EPRS1, ERBB2, ERBB3, EZH2, F2R, F7, FA2H, FAAH, FAP, FARSA, FARSB, FAS, FASN, FFAR1, FGA, FGB, FGF1, FGF2, FGFBP3, FGFR1, FGFR3, FGG, FIBCD1, FLRT1, FLT1, FLT4, FN1, FOLH1, FOLR1, FOLR2, FOLR3, FPR1, FPR2, FPR3, FTH1, FTL, FUT3, FUT4, GABBR1, GABBR2, GABRA1, GABRA3, GABRA5, GABRA6, GABRB1, GABRB2, GABRB3, GABRD, GABRE, GABRG2, GABRG3, GABRP, GABRQ, GABRR1, GABRR2, GABRR3, GALR3, GARS1, GCK, GFAP, GGT1, GGT5, GGT6, GGT7, GGTLC2, GGTLC3, GLB1, GLP1R, GNRH1, GNRHR, GPA33, GPC3, GPER1, GPR139, GRIA2, GRIA3, GRIA4, GRIK1, GRIK2, GRIN1, GRIN2A, GRIN2B, GRIN2C, GRIN2D, GRIN3A, GRIN3B, GRK3, GRM1, GRM2, GRM4, GRM5, GRM6, GRM8, GRPR, GSAP, GSK3A, GSK3B, GSTA1, GSTA3, GSTA4, GSTK1, GSTM4, GSTO1, GSTO2, GSTP1, GSTZ1, GUCY2C, GUCY2D, GUSB, GYS1, GZMB, H2AX, HARS2, HCAR2, HCAR3, HDAC1, HDAC2, HDAC3, HDAC8, HIF1A, HK1, HK2, HLA-DRA, HLA-DRB1, HLA-DRB5, HMGCR, HNRNPA2B1, HP, HPGDS, HRH1, HRH2, HRH3, HRH4, HSP90AA1, HSP90AB1, HSP90B1, HSPA12A, HSPA12B, HSPA13, HSPA14, HSPA1A, HSPA1B, HSPA4, HSPA4L, HSPA5, HSPA6, HSPA8, HSPA9, HTR1B, HTR1D, HTR1E, HTR1F, HTR2C, HTR3A, HTR3B, HTR3E, HTR4, HTR6, HTR7, ICAM1, IDH1, IDO1, IFNAR2, IFNGR1, IFNGR2, IGF1R, IGF2R, IL13RA2, IL1R2, IL2RA, IL2RB, IL2RG, IL6R, ILF3, INSR, IRAK4, ITGA1, ITGA10, ITGA11, ITGA2, ITGA2B, ITGA3, ITGA4, ITGA5, ITGA6, ITGA7, ITGAD, ITGAE, ITGAL, ITGAM, ITGAV, ITGAX, ITGB1, ITGB2, ITGB3, ITGB4, ITGB5, ITGB6, ITGB7, ITGB8, ITGBL1, ITPR1, ITPR2, ITPR3, KARS1, KCNA3, KDR, KISS1R, KIT, KL, KLK2, KLK3, KRT1, KRT10, KRT12, KRT13, KRT14, KRT15, KRT16, KRT17, KRT18, KRT19, KRT2, KRT20, KRT23, KRT25, KRT27, KRT28, KRT3, KRT31, KRT32, KRT33A, KRT33B, KRT34, KRT35, KRT36, KRT37, KRT38, KRT39, KRT4, KRT40, KRT5, KRT6A, KRT6B, KRT6C, KRT7, KRT71, KRT72, KRT74, KRT75, KRT76, KRT77, KRT78, KRT79, KRT8, KRT80, KRT81, KRT82, KRT83, KRT84, KRT86, KRT9, L1CAM, LAT, LDLR, LGALS1, LGALS3, LMNA, LPL, LPO, LRP1, LRP2, LRRK2, LTB4R, LTB4R2, LTBR, MAP2K1, MAP2K2, MAP3K5, MAPKAP1, MAPT, MBP, MC1R, MC2R, MC4R, MC5R, MCAM, MCHR1, MCHR2, MDM2, MET, MGST1, MGST2, MLST8, MME, MMP1, MMP10, MMP11, MMP12, MMP13, MMP14, MMP15, MMP16, MMP17, MMP19, MMP2, MMP20, MMP23B, MMP24, MMP25, MMP26, MMP27, MMP28, MMP3, MMP7, MMP8, MMP9, MRC2, MS4A1, MSLN, MTNR1A, MTOR, MUC1, MUC12, MUC13, MUC15, MUC16, MUC17, MUC19, MUC2, MUC20, MUC21, MUC22, MUC3A, MUC4, MUC5AC, MUC5B, MUC6, MYH10, MYH13, MYH14, MYH15, MYH3, MYH4, MYH6, MYH7, MYH7B, MYH9, MYO10, MYO15A, MYO15B, MYO16, MYO18B, MYO19, MYO1A, MYO1B, MYO1C, MYO1D, MYO1E, MYO1F, MYO1G, MYO1H, MYO3A, MYO3B, MYO5A, MYO5B, MYO5C, MYO6, MYO7A, MYO7B, MYO9A, MYO9B, NARS1, NARS2, NDUFA1, NDUFA11, NDUFA12, NDUFA13, NDUFA2, NDUFA3, NDUFA5, NDUFA6, NDUFA7, NDUFA8, NDUFA9, NDUFAB1, NDUFB1, NDUFB10, NDUFB11, NDUFB2, NDUFB3, NDUFB4, NDUFB5, NDUFB6, NDUFB7, NDUFB9, NDUFC1, NDUFC2, NDUFS2, NDUFS3, NDUFS5, NDUFS6, NDUFS7, NDUFS8, NDUFV1, NDUFV2, NECAB2, NELL1, NGFR, NLRP3, NOD2, NOS2, NOS3, NPFFR1, NPFFR2, NPY4R, NR1H2, NR1H3, NR3C1, NR3C2, NRP1, NRP2, NT5E, NTRK1, NTRK2, NTRK3, NTSR1, NTSR2, NUCLEOLIN, OGA, OGFR, OGFRL1, OLR1, OPRD1, OPRK1, OPRL1, ORM1, OVGP1, OXT, OXTR, P2RX1, P2RX3, P2RX4, P2RX5, P2RX6, P2RX7, P2RY1, P2RY11, P2RY12, P2RY13, P2RY14, P2RY2, P2RY4, P2RY6, P2RY8, PARP1, PARP10, PARP12, PARP14, PARP15, PARP16, PARP2, PARP3, PARP4, PARP6, PARP8, PARP9, PARS2, PCNA, PCSK6, PCYT1A, PDCD1, PDE10A, PDE4A, PDE4B, PDE4C, PDE4D, PDE5A, PDE7A, PDGFRB, PECAM1, PGF, PGP, PIK3C2B, PIK3CA, PIK3CB, PIK3CD, PIK3CG, PIM1, PKM, PKN1, PKN2, PKN3, PLA2G4A, PLAT, PLAU, PLAUR, PLK1, PNOC, PPARD, PPARG, PPP2R3B, PRDX1, PRKACA, PRKACB, PRKACG, PRKAR1B, PRKAR2A, PRKCA, PRKCD, PRKCE, PRKCG, PRKCH, PRKCI, PRKCZ, PRKD1, PRKD2, PRKDC, PRLR, PRNP, PROKR1, PROM1, PRR5, PRR5L, PSCA, PSG1, PTAFR, PTDSS1, PTDSS2, PTGDR, PTGDR2, PTGER1, PTGER3, PTGIR, PTK2, PTK7, PTPRC, RAMP1, RARA, REG3A, REN, RICTOR, ROS1, RPSA, RPTOR, RRM2, RXRG, RYR1, S1PR1, S1PR2, SARS2, SCARB1, SCN5A, SDC1, SELE, SELL, SELP, SERPINF2, SFTPA1, SFTPD, SIGMAR1, SLC15A1, SLC15A2, SLC16A1, SLC16A10, SLC16A11, SLC16A13, SLC16A14, SLC16A3, SLC16A4, SLC16A6, SLC16A7, SLC16A8, SLC16A9, SLC18A2, SLC18A3, SLC1A5, SLC22A13, SLC22A2, SLC22A5, SLC22A6, SLC22A8, SLC28A1, SLC28A3, SLC29A1, SLC29A2, SLC29A3, SLC29A4, SLC2A1, SLC2A2, SLC2A3, SLC2A4, SLC2A5, SLC31A1, SLC34A2, SLC36A1, SLC3A2, SLC43A3, SLC44A1, SLC44A2, SLC44A3, SLC44A4, SLC44A5, SLC47A1, SLC5A2, SLC5A3, SLC5A5, SLC6A1, SLC6A11, SLC6A12, SLC6A14, SLC6A2, SLC6A3, SLC6A4, SLC6A9, SLC7A10, SLC7A11, SLC7A5, SLC7A6, SLCO1A2, SLCO1B1, SLCO1B3, SLCO1C1, SLCO2B1, SLCO3A1, SLCO4A1, SLCO4C1, SLCO5A1, SLCO6A1, SPON2, SRD5A1, SRD5A2, SRD5A3, SSTR1, SSTR2, SSTR3, SSTR5, ST3GAL5, STEAP1, SV2A, TACR2, TACR3, TARS1, TARS2, TAX1BP3, TBXA2R, TCN1, TCN2, TDO2, TELO2, TERT, TF, TFRC, TGFA, TGFB1, TGFB2, TGFB3, TIFAB, TIPARP, TK1, TK2, TLR5, TMEM97, TNC, TNF, TNFRSF10A, TNFRSF10B, TNFRSF10C, TNFRSF10D, TNFRSF11A, TNFRSF11B, TNFRSF12A, TNFRSF13B, TNFRSF13C, TNFRSF14, TNFRSF17, TNFRSF18, TNFRSF19, TNFRSF1A, TNFRSF1B, TNFRSF21, TNFRSF25, TNFRSF4, TNFRSF8, TNFSF13B, TNN, TNR, TOP1, TOP2A, TRAP1, TRH, TRPC5, TRPV1, TSHR, TSPAN8, TSPO, TTI1, TTR, TUBB3, TYMP, TYMS, UCK2, UTS2R, VCAM1, VCP, VDR, VEGFA, VEGFB, VEGFC, VIPR1, VLDLR, XDH, YBX1, ZC3HAV1
